Paper: PMC10815438
Gene lists read by software from the paper's tables and supplementary files (Rummagene). Names were converted to human gene symbols, whatever the organism studied; row order is not kept.

Column: genes-15-00012.nxml-Table_3-The_Gene_Region
Genes (19): ACOXL ADAM10 APBB1 ARHGAP26 CDC42BPB COQ9 CTNNA3 EPAS1 GLRB HPSE2 LDB3 MARVELD1 MON1B PAEP PDE1B PPP3CA SLCO1A2 STAT1 VWC2L
